Paper: PMC11632611
Source: Rummagene, which extracts columns of genes from supplementary tables. Genes are given as human symbols even where the study used another organism, and not in the table's order.

Column: SC-016-D4SC06590E-s001.pdf-15-Unnamed_0
Genes (5): C3, C4A, C2, PSMD1, C5
